Source: Rummagene, which extracts columns of genes from supplementary tables. Genes are given as human symbols even where the study used another organism, and not in the table's order.

Genes (21): AFP AQP1 CFTR CIDEA DGAT1 EPCAM FABP6 FASN FOXA2 GAPDH GATA4 GGT1 HES1 KRT7 MPP3 PLIN2 PNPLA2 SLC10A2 SOX17 SOX9 TBX3
Column: CPR-58-e70001-s001.docx-0-Gene

Paper: PMC12240639
